Paper: PMC6196832
Gene lists read by software from the paper's tables and supplementary files (Rummagene). Names were converted to human gene symbols, whatever the organism studied; row order is not kept.

Column: dc180049.nxml--Gene; DC180049SupplementaryData2.xlsx-Sheet2-Unnamed_2
Caption: presence of the protein in at least 70% of both pre-TLC and post-TLC samples (**Table 3**)  Changes to HDL proteome with TLC in MetS patientsACTBSERPINA3SERPINA1A1BGAHSGA2MAPOA1APOA2APOA4APOBAPOC1APOC2APOC3APODAPOEAPOL1APOMAPOHCLUC3C4AC4BFGAFGBFGGGSNHPHPRHPXIGHA1IGHA2IGHG1IGHG2IGHG3IGHG4IGKCITIHPLTPTFALBSAA1SAA4PON1GCVTN
Genes (38): A1BG, A2M, ACTB, AHSG, ALB, APOA1, APOA2, APOA4, APOB, APOC1, APOC2, APOC3, APOD, APOE, APOH, APOL1, APOM, C3, C4A, C4B, CLU, FGA, FGB, FGG, GC, GSN, HP, HPR, HPX, ITIH1, PLTP, PON1, SAA1, SAA4, SERPINA1, SERPINA3, TF, VTN
